Source: Rummagene, which extracts columns of genes from supplementary tables. Genes are given as human symbols even where the study used another organism, and not in the table's order.

Genes (5): NONO, SND1, PA2G4, MTDH, NUCLEOLIN
Column: cancers-13-02842.nxml--Protein_Name
Caption: anti-HA antibodies. The mass spectrometry analysis revealed various proteins in the AEG-1 protein complex (**Table 1**)  List of AEG-1 interacting proteins revealed by LC-MS/MS analysisLYRICSND1NCLRL6PA2G4RL7RL29HS90ANONO

Paper: PMC8201222
